Paper: PMC9806149
Source: Rummagene, which extracts columns of genes from supplementary tables. Genes are given as human symbols even where the study used another organism, and not in the table's order.

Column: Table1.xlsx-Table_S1-Unnamed_2
Caption: Click here for additional data file
Genes (1204): ABL1 ABRAXAS1 ACTB ACTG1 ACTN1 ACTN4 ACTR2 ACTR3 ACTR3B ACTR3C ACVR1 ACVR1B ACVR1C ACVR2A ACVR2B ADGRB1 AFDN AGRN AIFM2 AKT1 AKT2 AKT3 AMH AMHR2 AMOT AMOTL1 AMOTL2 AMPH ANAPC1 ANAPC10 ANAPC11 ANAPC13 ANAPC2 ANAPC4 ANAPC5 ANAPC7 ANGPT1 ANGPT2 ANGPT4 APAF1 APC APC2 ARAF AREG ARF6 ARHGAP17 ARHGAP35 ARHGAP5 ARHGEF18 ARHGEF2 ARPC1A ARPC1B ARPC2 ARPC3 ARPC4 ARPC5 ARPC5L ASAP1 ASAP2 ASAP3 ATF2 ATF4 ATF6B ATM ATR AXIN1 AXIN2 B2M BABAM1 BABAM2 BAD BAMBI BARD1 BAX BBC3 BCAR1 BCL10 BCL2 BCL2L1 BCL2L11 BDNF BID BIN1 BIRC2 BIRC3 BLM BLNK BMP2 BMP4 BMP5 BMP6 BMP7 BMP8A BMP8B BMPR1A BMPR1B BMPR2 BRAF BRCA1 BRCA2 BRCC3 BRIP1 BTK BTRC BUB1 BUB1B BUB1B-PAK6 BUB3 C8orf44-SGK3 CACNA1D CACYBP CALR CAMK2A CAMK2B CAMK2D CAMK2G CANX CAPN2 CARD11 CASP3 CASP8 CASP9 CAV1 CAV2 CAV3 CBLB CBY1 CCN4 CCNA1 CCNA2 CCNB1 CCNB2 CCNB3 CCND1 CCND2 CCND3 CCNE1 CCNE2 CCNG1 CCNG2 CCNH CD19 CD1A CD1B CD1C CD1D CD1E CD22 CD244 CD247 CD28 CD36 CD3D CD3E CD3G CD4 CD40LG CD44 CD47 CD48 CD72 CD74 CD79A CD79B CD81 CD82 CD8A CD8B CD8B2 CDC14A CDC14B CDC16 CDC20 CDC23 CDC25A CDC25B CDC25C CDC26 CDC27 CDC37 CDC42 CDC45 CDC6 CDC7 CDK1 CDK2 CDK4 CDK6 CDK7 CDKN1A CDKN1B CDKN1C CDKN2A CDKN2B CDKN2C CDKN2D CER1 CFL1 CFL2 CFTR CGN CGNL1 CHAD CHD8 CHEK1 CHEK2 CHRD CHRM1 CHRM2 CHUK CIITA CLDN1 CLDN10 CLDN11 CLDN14 CLDN15 CLDN16 CLDN17 CLDN18 CLDN19 CLDN2 CLDN20 CLDN22 CLDN23 CLDN24 CLDN25 CLDN3 CLDN34 CLDN4 CLDN5 CLDN6 CLDN7 CLDN8 CLDN9 COL1A1 COL1A2 COL2A1 COL4A1 COL4A2 COL4A3 COL4A4 COL4A5 COL4A6 COL6A1 COL6A2 COL6A3 COL6A5 COL6A6 COL9A1 COL9A2 COL9A3 COMP COP1 CR2 CRB3 CREB1 CREB3 CREB3L1 CREB3L2 CREB3L3 CREB3L4 CREB5 CREBBP CRK CRKL CRTC2 CSF1 CSF1R CSF2 CSF3 CSF3R CSH1 CSH2 CSNK1A1 CSNK1A1L CSNK1E CSNK2A1 CSNK2A2 CSNK2A3 CSNK2B CTBP1 CTBP2 CTLA4 CTNNB1 CTNNBIP1 CTNND2 CTSB CTSL CTSS CTTN CUL1 CXXC4 CYCS DAAM1 DAAM2 DAG1 DAPP1 DBF4 DCN DDB2 DDIT4 DIAPH1 DKK1 DKK2 DKK4 DLG1 DLG2 DLG3 DMP1 DNM2 DOCK1 DSPP DVL1 DVL2 DVL3 E2F1 E2F2 E2F3 E2F4 E2F5 EFNA1 EFNA2 EFNA3 EFNA4 EFNA5 EGF EGFR EI24 EIF4B EIF4E EIF4E1B EIF4E2 EIF4EBP1 ELK1 EME1 EP300 EPB41L4B EPHA2 EPO EPOR ERBB2 ERBB3 ERBB4 EREG ESPL1 EXO1 EZR F11R F2R FAS FASLG FBN1 FBXW11 FCER1G FCGR1A FCGR2A FCGR2B FCGR3A FCGR3B FGF1 FGF10 FGF16 FGF17 FGF18 FGF19 FGF2 FGF20 FGF21 FGF22 FGF23 FGF3 FGF4 FGF5 FGF6 FGF7 FGF8 FGF9 FGFR1 FGFR2 FGFR3 FGFR4 FLNA FLNB FLNC FLT1 FLT3 FLT3LG FLT4 FMOD FN1 FOS FOSL1 FOXO3 FRAS1 FRAT1 FRAT2 FREM1 FREM2 FST FYN FZD1 FZD10 FZD2 FZD3 FZD4 FZD5 FZD6 FZD7 FZD8 FZD9 FZR1 G6PC1 G6PC2 G6PC3 GAB2 GADD45A GADD45B GADD45G GATA4 GDF5 GDF6 GDF7 GH1 GH2 GHR GNB1 GNB2 GNB3 GNB4 GNB5 GNG10 GNG11 GNG12 GNG13 GNG2 GNG3 GNG4 GNG5 GNG7 GNG8 GNGT1 GNGT2 GORAB GP1BA GP1BB GP5 GP6 GP9 GPC4 GRAP2 GRB2 GREM1 GREM2 GSK3B GSN GTSE1 GYS1 GYS2 GZMB HAMP HCK HCLS1 HCST HDAC1 HDAC2 HGF HJV HLA-A HLA-B HLA-C HLA-DMA HLA-DMB HLA-DOA HLA-DOB HLA-DPA1 HLA-DPB1 HLA-DQA1 HLA-DQA2 HLA-DQB1 HLA-DRA HLA-DRB1 HLA-DRB3 HLA-DRB4 HLA-DRB5 HLA-E HLA-F HLA-G HMMR HRAS HSP90AA1 HSP90AB1 HSP90B1 HSPA1A HSPA1B HSPA1L HSPA2 HSPA4 HSPA5 HSPA6 HSPA8 HSPG2 IBSP ICAM1 ICAM2 ICOS ID1 ID2 ID3 ID4 IFI30 IFITM1 IFNA1 IFNA10 IFNA13 IFNA14 IFNA16 IFNA17 IFNA2 IFNA21 IFNA4 IFNA5 IFNA6 IFNA7 IFNA8 IFNAR1 IFNAR2 IFNB1 IFNG IFNGR1 IFNGR2 IGF1 IGF1R IGF2 IGFBP3 IGH IGSF5 IKBKB IKBKG IL10 IL2 IL2RA IL2RB IL2RG IL3 IL3RA IL4 IL4R IL5 IL6 IL6R IL7 IL7R ILK INHBA INHBB INHBC INHBE INPP5D INPPL1 INS INSR INVS IRS1 ITGA1 ITGA10 ITGA11 ITGA2 ITGA2B ITGA3 ITGA4 ITGA5 ITGA6 ITGA7 ITGA8 ITGA9 ITGAL ITGAV ITGB1 ITGB2 ITGB3 ITGB4 ITGB5 ITGB6 ITGB7 ITGB8 ITK JAK1 JAK2 JAK3 JAM2 JAM3 JMJD7-PLA2G4B JUN KDR KIR2DL1 KIR2DL2 KIR2DL3 KIR2DL4 KIR2DL5A KIR2DS1 KIR2DS2 KIR2DS3 KIR2DS4 KIR2DS5 KIR3DL1 KIR3DL2 KIR3DL3 KIT KITLG KLRC1 KLRC2 KLRC3 KLRC4 KLRC4-KLRK1 KLRD1 KLRK1 KRAS LAMA1 LAMA2 LAMA3 LAMA4 LAMA5 LAMB1 LAMB2 LAMB3 LAMB4 LAMC1 LAMC2 LAMC3 LAT LCK LCP2 LEF1 LEFTY1 LEFTY2 LGMN LGR4 LGR5 LGR6 LIG1 LILRA1 LILRA2 LILRA3 LILRA4 LILRA5 LILRA6 LILRB1 LILRB2 LILRB3 LILRB4 LILRB5 LIMK1 LIMK2 LLGL1 LLGL2 LOC102725035 LPAR1 LPAR2 LPAR3 LPAR4 LPAR5 LPAR6 LRP5 LRP6 LTBP1 LYN MAD1L1 MAD2L1 MAD2L2 MAGI1 MAGI2 MALT1 MAP2K1 MAP2K2 MAP2K7 MAP3K1 MAP3K14 MAP3K5 MAP3K7 MAP3K8 MAPK1 MAPK10 MAPK11 MAPK12 MAPK13 MAPK14 MAPK3 MAPK8 MAPK9 MARCKS MARCKSL1 MARVELD2 MARVELD3 MCL1 MCM2 MCM3 MCM4 MCM5 MCM6 MCM7 MDM2 MDM4 MET MICA MICALL2 MICB MICOS10-NBL1 MLH1 MLH3 MLST8 MMP7 MPDZ MPP4 MRE11 MSH2 MSH3 MSH6 MSN MTCP1 MTOR MUS81 MYB MYC MYH10 MYH11 MYH14 MYH9 MYL10 MYL11 MYL12A MYL12B MYL2 MYL5 MYL6 MYL6B MYL7 MYL9 MYLK MYLK2 MYLK3 MYLK4 MYO10 NBL1 NBN NCF1 NCK1 NCK2 NCR1 NCR2 NCR3 NEDD4 NEDD4L NEO1 NF2 NFATC1 NFATC2 NFATC3 NFATC4 NFKB1 NFKBIA NFKBIB NFKBIE NFYA NFYB NFYC NGF NGFR NHERF1 NKD1 NKD2 NLK NODAL NOG NOS3 NOTUM NPNT NR4A1 NRAS NTF3 NTF4 NTRK1 NTRK2 OCLN ORC1 ORC2 ORC3 ORC4 ORC5 ORC6 OSM OSMR PAK1 PAK2 PAK3 PAK4 PAK5 PAK6 PALB2 PALS1 PARD3 PARD6A PARD6B PARD6G PARVA PARVB PARVG PATJ PCK1 PCK2 PCNA PDCD1 PDGFA PDGFB PDGFC PDGFD PDGFRA PDGFRB PDIA3 PDPK1 PERP PGF PHLPP1 PHLPP2 PIDD1 PIK3AP1 PIK3CA PIK3CB PIK3CD PIK3CG PIK3R1 PIK3R2 PIK3R3 PIK3R5 PIK3R6 PIP5K1A PIP5K1B PIP5K1C PITX2 PKMYT1 PKN1 PKN2 PKN3 PLA2G4A PLA2G4B PLA2G4C PLA2G4D PLA2G4E PLA2G4F PLA2G6 PLCB1 PLCB2 PLCB3 PLCB4 PLCG1 PLCG2 PLD1 PLD2 PLK1 PLPP1 PLPP2 PLPP3 PMAIP1 PMS2 POLD1 POLD2 POLD3 POLD4 POPDC1 PORCN PPARD PPM1D PPP1CA PPP1CB PPP1CC PPP1R12A PPP1R12B PPP1R12C PPP2CA PPP2CB PPP2R1A PPP2R1B PPP2R2A PPP2R2B PPP2R2C PPP2R2D PPP2R3A PPP2R3B PPP2R3C PPP2R5A PPP2R5B PPP2R5C PPP2R5D PPP2R5E PPP3CA PPP3CB PPP3CC PPP3R1 PPP3R2 PRF1 PRICKLE1 PRICKLE2 PRICKLE3 PRICKLE4 PRKAA1 PRKAA2 PRKAB1 PRKAB2 PRKACA PRKACB PRKACG PRKAG1 PRKAG2 PRKAG3 PRKCA PRKCB PRKCD PRKCE PRKCG PRKCI PRKCQ PRKCZ PRKDC PRL PRLR PSEN1 PSME1 PSME2 PSME3 PTEN PTK2 PTK2B PTPN11 PTPN6 PTPRC PTTG1 PTTG2 PXN RAB13 RAB8A RAB8B RAC1 RAC2 RAC3 RAD21 RAD50 RAD51 RAD51B RAD51C RAD51D RAD52 RAD54B RAD54L RAET1E RAET1G RAET1L RAF1 RAP1A RAP1B RAP2C RAPGEF1 RAPGEF2 RAPGEF6 RASGRF1 RASGRP1 RASGRP3 RB1 RBBP8 RBL1 RBL2 RBX1 RCHY1 RDX RELA RELN RFC1 RFC2 RFC3 RFC4 RFC5 RFX5 RFXANK RFXAP RGMA RGMB RHEB RHOA RNF43 ROCK1 ROCK2 ROR1 ROR2 RPA1 RPA2 RPA3 RPA4 RPRM RPS6 RPS6KB1 RPS6KB2 RPTOR RRM2 RRM2B RSPO1 RSPO2 RSPO3 RSPO4 RUNX1 RUVBL1 RXRA RYK SCIN SCRIB SDC1 SDC4 SEM1 SENP2 SERPINB5 SERPINE1 SERPINF1 SESN1 SESN2 SESN3 SFN SFRP1 SFRP2 SFRP4 SFRP5 SGK1 SGK2 SGK3 SH2D1A SH2D1B SH3BP2 SHC1 SHC2 SHC3 SHC4 SHISA5 SIAH1 SIVA1 SKP1 SKP2 SMAD1 SMAD2 SMAD3 SMAD4 SMAD5 SMAD6 SMAD7 SMAD9 SMC1A SMC1B SMC3 SMURF1 SMURF2 SOS1 SOS2 SOST SOX17 SP1 SPHK1 SPHK2 SPP1 SRC SSBP1 STAG1 STAG2 STEAP3 STK11 SV2A SV2B SV2C SYCP3 SYK SYMPK SYNPO TAP1 TAP2 TAPBP TBL1X TBL1XR1 TBL1Y TCF7 TCF7L1 TCF7L2 TCL1A TCL1B TEC TEK TFDP1 TFDP2 TGFA TGFB1 TGFB2 TGFB3 TGFBR1 TGFBR2 TGIF1 TGIF2 THBS1 THBS2 THBS3 THBS4 THEM4 THSD4 TIAM1 TJAP1 TJP1 TJP2 TJP3 TLN1 TLN2 TLR2 TLR4 TNC TNF TNFRSF10A TNFRSF10B TNFSF10 TNN TNR TNXB TOP3A TOP3B TOPBP1 TP53 TP53AIP1 TP53I3 TP73 TPTEP2-CSNK1E TSC1 TSC2 TTK TUBA1A TUBA1B TUBA1C TUBA3C TUBA3D TUBA3E TUBA4A TUBA8 TUBAL3 TYROBP UIMC1 ULBP1 ULBP2 ULBP3 VANGL1 VANGL2 VASP VAV1 VAV2 VAV3 VCL VEGFA VEGFB VEGFC VEGFD VTN VWF WAS WASF1 WASF2 WASF3 WEE1 WEE2 WHAMM WIF1 WNT1 WNT10A WNT10B WNT11 WNT16 WNT2 WNT2B WNT3 WNT3A WNT4 WNT5A WNT5B WNT6 WNT7A WNT7B WNT8A WNT8B WNT9A WNT9B XIAP XRCC2 XRCC3 YBX3 YWHAB YWHAE YWHAG YWHAH YWHAQ YWHAZ ZAP70 ZBTB17 ZFYVE16 ZFYVE9 ZMAT3 ZNRF3 ZYX
